Paper: PMC11242833
Source: Rummagene, which extracts columns of genes from supplementary tables. Genes are given as human symbols even where the study used another organism, and not in the table's order.

Column: jcm-13-03851.nxml-Table_1-Gene
Genes (12): HSPA8, HSPA6, HSPA12B, HSPA14, HSPA12A, HSPA1A, HSPA9, HSPA13, HSPA5, HSPA2, HSPA1B, HSPA1L
